Paper: PMC7810383 (part 5 of 10)
Gene lists read by software from the paper's tables and supplementary files (Rummagene). Names were converted to human gene symbols, whatever the organism studied; row order is not kept.

Column: abc8590_Table_S6.xlsx-pull-down_BIRC3BIR3vsXIAPBIR1-Unnamed_2
Caption: Table S6
Genes (1599): AATF, ABCB6, ABCB7, ABCD1, ABCD3, ABCF1, ABCG2, ABHD12, ABLIM1, ABT1, ACBD5, ACIN1, ACSL3, ACTB, ACTC1, ACTG1, ACTL6A, ACTN1, ACTN4, ACTR1A, ACTR2, ACTR3, ACTR5, ACTR8, ADAM10, ADAR, ADCK1, ADCK5, ADNP, AFAP1, AFF1, AFF4, AFG3L2, AGAP1, AGK, AGPAT2, AGPAT3, AGPAT5, AGPS, AIFM1, AIMP1, AKAP17A, AKAP8L, ALDH3A2, ALG1, ALG12, ALYREF, ANKHD1, ANKRD11, AP2A1, AP2B1, AP2M1, AP2S1, API5, APOO, APOOL, ARGLU1, ARHGAP21, ARHGEF2, ARHGEF39, ARID1B, ARID5B, ARL6IP1, ARL6IP4, ARL6IP5, ARPC1B, ARPC2, ARPC3, ARPC5, ARPC5L, ASPH, ATAD1, ATAD3A, ATAD3B, ATN1, ATP1A1, ATP1B1, ATP1B3, ATP2A2, ATP5F1A, ATP5F1B, ATP5F1C, ATP5MK, ATP5PB, ATP5PD, ATP5PO, ATP6V0A1, ATP6V0D1, ATXN2, ATXN2L, AUP1, AURKB, AVEN, AXIN1, B3GAT3, B4GALT1, B4GALT7, BAG1, BAG2, BANF1, BASP1, BAZ1A, BAZ1B, BBX, BCAP31, BCAS2, BCCIP, BCLAF1, BCOR, BIRC2, BIRC3, BLM, BMP2K, BMS1, BOP1, BPTF, BRD4, BRD7, BRI3BP, BRIX1, BSG, BST2, BTF3, BUD13, BUD23, BYSL, BZW2, C11orf98, C19orf53, C1QBP, C1orf35, C4BPA, CAAP1, CACTIN, CAD, CALU, CANT1, CANX, CAPRIN1, CAPZA1, CAPZA2, CAPZB, CAV1, CAVIN1, CBX2, CBX3, CBX4, CBX5, CBX8, CCDC124, CCDC127, CCDC137, CCDC47, CCDC59, CCDC86, CCN1, CCNK, CCNL1, CCNL2, CCNT1, CCNT2, CCT2, CCT3, CCT4, CCT7, CD2BP2, CD44, CD55, CD59, CD70, CDC40, CDC42, CDC42EP1, CDC5L, CDC6, CDC73, CDCA2, CDIPT, CDK12, CDK13, CDK9, CEBPZ, CEBPZOS, CENATAC, CENPB, CEP170, CEPT1, CERS2, CFAP20, CFAP97, CFL1, CHAMP1, CHCHD3, CHCHD6, CHD1, CHD2, CHD3, CHD4, CHD7, CHD8, CHERP, CHP1, CHPF2, CHTOP, CIRBP, CISD1, CISD2, CKAP4, CLCC1, CLINT1, CLK1, CLK2, CLK3, CLK4, CLPTM1, CLPTM1L, CLTA, CLTB, CLTC, CMSS1, CNOT1, COA1, COA3, COBL, COIL, COMT, COMTD1, COPA, COPB1, COPB2, COPE, COPG1, COQ2, CORO1C, COX15, COX20, COX4I1, COX5A, COX6C, COX7A2, COXFA4, CPEB4, CPM, CPS1, CPSF1, CPSF2, CPSF3, CPSF4, CPSF6, CPSF7, CPT1A, CSE1L, CSNK1G3, CSTF2, CSTF3, CTCF, CTR9, CTTN, CWC25, CXXC1, CYB5B, CYB5R3, CYBA, CYC1, DAB2, DAP3, DARS1, DAXX, DBN1, DCAF13, DCAF7, DCLRE1A, DDB1, DDOST, DDRGK1, DDX1, DDX10, DDX17, DDX18, DDX20, DDX21, DDX23, DDX24, DDX27, DDX28, DDX31, DDX41, DDX42, DDX46, DDX47, DDX49, DDX5, DDX50, DDX51, DDX52, DDX54, DDX55, DDX56, DDX6, DERL1, DGCR8, DHCR24, DHCR7, DHDDS, DHODH, DHRS13, DHRS3, DHRS7B, DHX15, DHX30, DHX33, DHX8, DHX9, DIAPH3, DIDO1, DIMT1, DIPK2A, DKC1, DLG5, DMAC2, DNAAF5, DNAJA1, DNAJA2, DNAJA3, DNAJB12, DNAJC10, DNAJC11, DNAJC14, DNAJC15, DNAJC19, DNAJC25, DNAJC9, DNTTIP2, DOCK7, DPM1, DPY19L1, DRG1, DROSHA, DSG2, DSP, DST, DUSP11, DYNC1H1, DYNC2I1, DYRK1A, E4F1, EBNA1BP2, EBP, ECT2, EED, EEF1B2, EEF1D, EEF1G, EEF2, EEIG2, EFHD2, EFTUD2, EGFR, EI24, EIF3A, EIF3B, EIF3D, EIF3F, EIF3G, EIF3I, EIF3L, EIF4A1, EIF4A3, EIF4G1, EIF6, ELOA, ELOB, ELOC, ELOVL1, ELOVL5, EMD, EME1, ENDOD1, ENY2, EPB41L5, EPHX1, EPPK1, EPRS1, ERAL1, ERBIN, ERCC6, ERG28, ERGIC1, ERH, ERLIN1, ERLIN2, ERMP1, ESCO2, ESYT1, ESYT2, EWSR1, EXD2, EXOG, EXT2, EXTL2, EZH2, FADS1, FADS3, FAF2, FAM120A, FAM120C, FAM162A, FAM20B, FAM3C, FAM53C, FAM76B, FANCD2, FANCI, FAR1, FARSA, FASN, FASTKD4, FAU, FBL, FBXL6, FCF1, FGF2, FIP1L1, FIZ1, FKBP8, FLII, FLNA, FLNB, FLOT1, FLOT2, FLYWCH1, FMR1, FNDC3B, FOCAD, FOXJ3, FOXRED1, FTSJ3, FUBP3, FUS, FXR1, FXR2, G3BP1, G3BP2, GALNT1, GALNT2, GALNT6, GALNT7, GAPDH, GAR1, GATA2, GATA6, GATAD2A, GATAD2B, GBF1, GCN1, GDF15, GDPD3, GEMIN4, GGCX, GHITM, GLCCI1, GLCE, GLE1, GLT8D1, GLT8D2, GLYR1, GNAI2, GNAI3, GNAS, GNB1, GNB2, GNB4, GNG12, GNL2, GNL3, GNL3L, GOLGB1, GOLIM4, GOLM1, GOLM2, GOLT1B, GOSR1, GPAT4, GPATCH4, GPATCH8, GPD2, GPRC5A, GPX8, GRWD1, GSN, GTF2I, GTF3C1, GTPBP2, GTPBP4, H1-10, H1-2, H1-5, H3-7, H3C15, H4C1, HABP4, HACD1, HACD2, HACD3, HADHA, HADHB, HAX1, HDAC1, HDAC2, HEATR1, HEXIM1, HEXIM2, HIGD1A, HIGD2A, HLA-A, HMG20A, HMOX2, HNRNPA0, HNRNPA2B1, HNRNPA3, HNRNPAB, HNRNPC, HNRNPD, HNRNPDL, HNRNPF, HNRNPH1, HNRNPK, HNRNPL, HNRNPM, HNRNPR, HNRNPU, HNRNPUL1, HOXC11, HP1BP3, HPSE, HS2ST1, HSD17B10, HSD17B12, HSP90AA1, HSP90AB1, HSPA5, HSPA8, HSPA9, HSPB1, HSPD1, HTRA2, IARS1, ICAM1, ICMT, IER3IP1, IK, IKBIP, ILF2, ILF3, IMMT, IMP3, IMP4, INF2, INO80, INO80C, INTS6, IPO5, IPO8, IQGAP1, IQSEC1, IRS2, ITPR1, ITPR3, ITPRID2, JAGN1, JARID2, JMJD1C, JPH1, JUNB, JUP, KATNA1, KCTD10, KCTD13, KDELR1, KDELR2, KDM1A, KHDRBS1, KIAA1671, KIAA2013, KIF14, KIF18A, KIF18B, KIF1C, KLF10, KLF12, KLF13, KLF16, KLF4, KLF5, KNOP1, KPNA1, KPNA2, KPNA3, KPNA4, KPNB1, KRAS, KRR1, KRT18, KRT2, KTN1, LAMA5, LAMTOR1, LARP1, LARP4, LARP4B, LARP7, LARS1, LAS1L, LBR, LCLAT1, LEMD2, LENG8, LETM1, LETMD1, LIMA1, LIMCH1, LMAN2, LMBRD2, LMF2, LMNA, LMNB1, LMO7, LONP1, LPCAT1, LPCAT3, LPGAT1, LRCH1, LRPPRC, LRRC59, LRRFIP2, LSG1, LSM10, LSM12, LSM14A, LSM14B, LSM2, LSM3, LSM4, LSM5, LSM6, LSM8, LUC7L, LUC7L2, LUC7L3, LUZP1, LYAR, MACROH2A1, MAGED2, MAGOHB, MAGT1, MAN1B1, MAP7, MAP7D1, MARF1, MARK1, MARK2, MARK3, MATR3, MAZ, MBD2, MBD3, MBD4, MBOAT7, MCAT, MCM3, MCRIP2, MCTP2, MCU, MEAF6, MED19, MEPCE, MEST, METTL17, MFAP1, MFN2, MGAT2, MGST1, MGST2, MGST3, MICU1, MICU2, MIDEAS, MIEF1, MIOS, MISP, MKI67, MKKS, MLLT1, MNT, MOGS, MORF4L2, MPC2, MPDU1, MPG, MPHOSPH10, MPHOSPH8, MPRIP, MPV17, MPV17L, MPV17L2, MRM1, MRM3, MRPL15, MRPL16, MRPL17, MRPL22, MRPL3, MRPL36, MRPL4, MRPL40, MRPL41, MRPL44, MRPL46, MRPL48, MRPL50, MRPS10, MRPS12, MRPS2, MRPS23, MRPS27, MRPS28, MRPS34, MRPS7, MRPS9, MRTO4, MSI2, MSN, MT-CO2, MTA2, MTA3, MTARC1, MTARC2, MTCH1, MTCH2, MTCL1, MTCL2, MTDH, MTFP1, MTFR1, MTOR, MTPAP, MTREX, MTX2, MUS81, MYBBP1A, MYCBP, MYH10, MYH14, MYH9, MYL12B, MYL6, MYL6B, MYO18A, MYO19, MYO1B, MYO1C, MYO1E, MYO5B, MYO5C, MYO6, MYPN, NACA, NAP1L1, NAT10, NCAPD2, NCBP2AS2, NCOA5, NCOR2, NDC1, NDUFA11, NDUFA13, NDUFA8, NDUFA9, NDUFB10, NDUFB3, NDUFB5, NDUFB6, NDUFS7, NDUFS8, NEXN, NF2, NFIC, NFKBIL1, NFRKB, NFX1, NHP2, NHSL3, NIFK, NIP7, NIPBL, NKAP, NKRF, NOA1, NOB1, NOC2L, NOC4L, NOL12, NOL6, NOL7, NOL8, NOL9, NOM1, NONO, NOP10, NOP14, NOP16, NOP2, NOP53, NOP56, NOP58, NOP9, NPM1, NR4A3, NSA2, NSUN2, NSUN5, NTHL1, NUAK2, NUCLEOLIN, NUDT21, NUFIP1, NUFIP2, NUMA1, NUP133, NUP153, NUP155, NUP205, NUP210, NUP35, NUP50, NUP62, NUP93, NUP98, NUS1, NUSAP1, NXF1, NXT1, NXT2, OCIAD1, ODF2, OGFOD3, OMA1, ORMDL1, OSBPL3, OTULINL, OXA1L, P4HB, PABPC4, PABPN1, PACSIN3, PAF1, PAK1IP1, PALM2AKAP2, PARL, PARP1, PATL1, PATZ1, PAXBP1, PBRM1, PBXIP1, PCBP1, PCBP2, PCF11, PCGF2, PCID2, PDCD11, PDCD4, PDE3A, PDIA3, PDS5A, PEG10, PELO, PELP1, PES1, PEX1, PEX11B, PEX16, PEX3, PGAM5, PGRMC2, PGS1, PHB1, PHB2, PHC2, PHC3, PHF10, PHF14, PHF3, PHF5A, PHF6, PHGDH, PHLDA1, PHLDB2, PHRF1, PICALM, PIGK, PIGO, PIGS, PIGT, PIK3C2A, PIMREG, PIP5K1A, PISD, PKM, PKP2, PKP3, PLCD3, PLD1, PLEC, PLEKHA5, PLEKHG3, PLGRKT, PLRG1, PLS1, PLS3, PNKD, PNN, PNPLA6, POGZ, POLDIP3, POLR1D, POLR1E, POLR2A, POLR2B, POLR2C, POLRMT, POM121C, POMGNT2, PON2, POP1, PPHLN1, PPIA, PPIB, PPIG, PPIH, PPIL1, PPIL4, PPM1L, PPP1CA, PPP1CB, PPP1CC, PPP1R10, PPP1R12A, PPP1R13L, PPP1R9B, PQBP1, PRC1, PREB, PRICKLE3, PRKAR2A, PRKDC, PRMT1, PRMT3, PRP4K, PRPF19, PRPF3, PRPF31, PRPF38A, PRPF38B, PRPF4, PRPF40A, PRPF6, PRPF8, PRR3, PRRC2A, PRRC2B, PRRC2C, PRSS23, PRSS56, PSIP1, PSMA2, PSMA4, PSMA5, PSMB1, PSMB3, PSMC3, PSMD3, PSPC1, PTDSS1, PTGES, PTPMT1, PTRH1, PTRH2, PUF60, PUM3, PWP1, PXMP2, QPCTL, QSOX2, RAB11FIP5, RAB13, RAB34, RABL3, RACK1, RAE1, RAI14, RALA, RALY, RAN, RANBP2, RANGAP1, RAP1A, RARS1, RAVER1, RBBP4, RBBP6, RBBP7, RBM10, RBM12B, RBM14, RBM15, RBM15B, RBM17, RBM23, RBM25, RBM26, RBM27, RBM28, RBM3, RBM33, RBM39, RBM42, RBM5, RBM6, RBM8A, RBMX, RBMX2, RBMXL1, RCL1, RCN1, RCN2, RCOR1, RDH10, RECQL4, REEP3, REEP4, REEP5, REEP6, REPIN1, RER1, REXO4, RFC1, RFC2, RFC3, RFC4, RFC5, RHBDD2, RHOF, RHOT2, RIF1, RING1, RIOX1, RMDN3, RNF111, RNF169, RNF2, RNGTT, RNPS1, ROMO1, RP9, RPF1, RPF2, RPL10, RPL10A, RPL11, RPL12, RPL13, RPL14, RPL15, RPL18, RPL18A, RPL19, RPL21, RPL22, RPL22L1, RPL23, RPL23A, RPL24, RPL27, RPL27A, RPL28, RPL29, RPL3, RPL30, RPL31, RPL32, RPL34, RPL35, RPL35A, RPL36, RPL37A, RPL38, RPL4, RPL5, RPL6, RPL7, RPL7A, RPL7L1, RPL8, RPL9, RPLP1, RPLP2, RPN1, RPN2, RPP30, RPRD2, RPS11, RPS12, RPS13, RPS14, RPS15, RPS15A, RPS16, RPS17, RPS18, RPS19, RPS19BP1, RPS2, RPS20, RPS21, RPS23, RPS24, RPS25, RPS27, RPS27L, RPS28, RPS29, RPS3, RPS3A, RPS4X, RPS5, RPS6, RPS7, RPS8, RPS9, RPSA, RPUSD4, RRBP1, RRP1, RRP12, RRP15, RRP1B, RRP36, RRP7A, RRP8, RRS1, RSBN1, RSBN1L, RSL1D1, RSRC2, RTCB, RTN4, RTRAF, RUVBL1, RUVBL2, RXYLT1, S100A10, S100A6, SAFB, SAFB2, SAMD1, SAMM50, SAP18, SAP30BP, SART1, SCAF1, SCAF11, SCAMP3, SCARB1, SCCPDH, SCD, SCNM1, SCO1, SEC11A, SEC13, SEC16A, SEC22B, SEC61A1, SEC61B, SEC61G, SEC62, SEC63, SEH1L, SELENOS, SEMA3B, SEMG1, SENP1, SENP2, SERBP1, SETD1B, SETD2, SF1, SF3A1, SF3A2, SF3A3, SF3B1, SF3B2, SF3B3, SF3B4, SF3B5, SF3B6, SFPQ, SFSWAP, SFT2D2, SFT2D3, SFXN1, SFXN3, SFXN4, SGPL1, SIGMAR1, SIRT7, SKIC8, SKP1, SLC16A1, SLC16A3, SLC1A3, SLC25A1, SLC25A11, SLC25A12, SLC25A13, SLC25A15, SLC25A17, SLC25A19, SLC25A22, SLC25A24, SLC25A3, SLC25A32, SLC25A35, SLC25A4, SLC25A40, SLC25A5, SLC25A6, SLC27A2, SLC27A4, SLC2A1, SLC30A1, SLC30A7, SLC33A2, SLC35B2, SLC35E1, SLC35F2, SLC35F6, SLC38A2, SLC39A10, SLC39A14, SLC39A6, SLC39A7, SLC3A2, SLC43A3, SLC5A6, SLC67A1, SLC7A5, SLTM, SLX9, SMARCA2, SMARCA4, SMARCA5, SMARCB1, SMARCC1, SMARCC2, SMARCE1, SMIM20, SMPD4, SMU1, SNIP1, SNRNP200, SNRNP27, SNRNP40, SNRNP48, SNRNP70, SNRPA, SNRPA1, SNRPB2, SNRPC, SNRPD1, SNRPD2, SNRPD3, SNRPE, SNRPF, SNU13, SNW1, SOAT1, SON, SP1, SP2, SP3, SPATS2, SPATS2L, SPCS1, SPCS3, SPECC1, SPOUT1, SPTAN1, SPTBN1, SPTBN2, SPTY2D1, SQSTM1, SREK1, SRP14, SRP68, SRP72, SRP9, SRPRA, SRPRB, SRRM1, SRRM2, SRSF10, SRSF11, SRSF2, SRSF3, SRSF5, SRSF7, SRSF8, SS18, SSR1, SSR3, SSR4, SSRP1, ST3GAL4, STEEP1, STOM, STOML2, STON2, STRBP, STT3A, SUB1, SUGP2, SUN1, SUN2, SUPT16H, SURF4, SUZ12, SVIL, SYMPK, SYNCRIP, SYNPO, TAF1, TAF10, TAF15, TAF2, TAF4, TAF5, TAF6, TAF8, TAF9, TAMM41, TAP1, TAP2, TASOR, TBL1XR1, TBL2, TCF20, TCOF1, TECR, TELO2, TENT4A, TENT4B, TEX10, TFAM, TFAP2A, TFAP2C, TFB1M, TFB2M, TFG, TFIP11, TFRC, THAP11, THEM6, THOC2, THRAP3, TIMM10, TIMM10B, TIMM17A, TIMM17B, TIMM21, TIMM29, TIMM44, TIMM50, TIMM9, TIMMDC1, TIMP3, TLCD1, TM9SF3, TM9SF4, TMA16, TMCO1, TMED10, TMED9, TMEM106B, TMEM109, TMEM126A, TMEM126B, TMEM14C, TMEM165, TMEM167A, TMEM177, TMEM201, TMEM205, TMEM214, TMEM223, TMEM256, TMEM33, TMEM41A, TMEM41B, TMEM43, TMEM97, TMOD1, TMOD3, TMPO, TMT1A, TMTC3, TNFAIP1, TNPO1, TNS1, TNS2, TOE1, TOMM20, TOMM22, TOMM70, TOP1, TOP2A, TOP2B, TOX4, TPM1, TPM4, TPR, TPX2, TRA2A, TRA2B, TRAM1, TRIM27, TRIM28, TRIP12, TRIQK, TRMT10C, TRMT112, TRMT1L, TRMT2A, TSLIG3A, TSLIG3B, TSPO, TSPYL1, TSR1, TTC14, TTI1, TUBA1A, TUBA1B, TUBA1C, TUBA4A, TUBB, TUBB4A, TUBB4B, TUBB6, TUBB8, TWNK, TXNL4A, TYK2, U2AF1, U2AF2, U2SURP, UBAP2, UBAP2L, UBE2G2, UBN1, UBTF, UCHL5, UFL1, UGT8, UNC93B1, UPF1, UQCC5, UQCC6, UQCR10, UQCRH, UQCRQ, USP30, USP36, USP39, USP42, USP7, UST, UTP11, UTP14A, UTP15, UTP18, UTP20, UTP23, UTP3, UXS1, VANGL1, VAPA, VAPB, VARS1, VCP, VDAC1, VDAC2, VDAC3, VEZF1, VGLL3, VIM, VIRMA, VKORC1L1, VPS72, VRK2, VTN, VWA8, WAC, WBP11, WDR12, WDR24, WDR3, WDR33, WDR46, WDR5, WDR59, WDR6, WDR82, WTAP, XAB2, XIAP, XPO1, XPO5, XPO7, XRCC6, XRN1, XRN2, XXYLT1, YBX1, YBX3, YES1, YIF1A, YIF1B, YIPF3, YIPF4, YIPF5, YIPF6, YLPM1, YME1L1, YTHDC1, YWHAE, YWHAQ, YY1, ZBTB21, ZBTB24, ZBTB43, ZBTB7A, ZBTB9, ZC3H13, ZC3H14, ZC3H15, ZC3H18, ZC3H4, ZC3HAV1, ZCCHC17, ZCCHC4, ZCCHC8, ZEB1, ZFC3H1, ZFPL1, ZFR, ZGPAT, ZIC2, ZKSCAN4, ZKSCAN8, ZMPSTE24, ZMYND11, ZNF146, ZNF148, ZNF24, ZNF250, ZNF263, ZNF276, ZNF277, ZNF281, ZNF316, ZNF326, ZNF408, ZNF444, ZNF512B, ZNF593, ZNF622, ZNF629, ZNF638, ZNF644, ZNF646, ZNF652, ZNF668, ZNF687, ZNF691, ZNF740, ZNF768, ZNF787, ZNF8, ZSCAN29

Column: abc8590_Table_S6.xlsx-pull-down_XIAPLinkervsXIAPBIR1-Unnamed_2
Caption: Table S6
Genes (1512): AATF, ABCB6, ABCB7, ABCD1, ABCD3, ABCF1, ABCG2, ABHD12, ABHD16A, ABLIM1, ABT1, ACBD5, ACIN1, ACSL3, ACTB, ACTC1, ACTG1, ACTL6A, ACTN1, ACTN4, ACTR1A, ACTR2, ACTR3, ACTR5, ACTR8, ADAM10, ADAR, ADCK1, ADCK5, AFAP1, AFF1, AFF4, AFG3L2, AGK, AGPAT1, AGPAT2, AGPAT3, AGPAT5, AGPS, AHNAK, AIFM1, AIMP1, AKAP17A, AKAP8L, ALDH18A1, ALDH3A2, ALG1, ALG12, ALYREF, AP2A1, AP2B1, AP2M1, AP2S1, API5, APOO, APOOL, ARGLU1, ARHGEF2, ARHGEF39, ARID1B, ARL6IP1, ARL6IP4, ARL6IP5, ARPC1B, ARPC2, ARPC3, ARPC5, ARPC5L, ASPH, ATAD1, ATAD3A, ATAD3B, ATP1A1, ATP1B1, ATP1B3, ATP2A2, ATP5F1A, ATP5F1B, ATP5F1C, ATP5MK, ATP5PB, ATP5PD, ATP5PO, ATP6V0A1, ATP6V0D1, ATXN2, ATXN2L, AUP1, AURKB, AVEN, AXIN1, B3GAT3, B4GALT1, B4GALT7, BAG1, BAG2, BANF1, BASP1, BAZ1B, BBX, BCAP31, BCAS2, BCCIP, BCKDK, BCLAF1, BCOR, BLM, BMP2K, BMS1, BRD4, BRD7, BRI3BP, BRIX1, BSG, BST2, BTF3, BUD13, BUD23, BYSL, BZW2, C11orf98, C19orf53, C1QBP, C1orf35, C4BPA, CAAP1, CACTIN, CAD, CALU, CANT1, CANX, CAPRIN1, CAPZA1, CAPZA2, CAPZB, CAV1, CAVIN1, CBX3, CBX4, CBX8, CCDC124, CCDC127, CCDC137, CCDC47, CCDC51, CCDC59, CCDC86, CCN1, CCNK, CCNL1, CCNL2, CCNT1, CCNT2, CCT2, CCT3, CCT4, CCT7, CD2BP2, CD44, CD55, CD59, CD70, CD9, CDC5L, CDC6, CDC73, CDIPT, CDK12, CDK13, CDK9, CEBPZ, CENATAC, CEP170, CEPT1, CERS2, CFAP20, CFL1, CHCHD3, CHCHD6, CHD1, CHD2, CHD3, CHD4, CHD8, CHERP, CHP1, CHPF2, CHTOP, CIRBP, CISD1, CISD2, CKAP4, CLCC1, CLINT1, CLK1, CLK2, CLK3, CLK4, CLPP, CLPTM1, CLPTM1L, CLPX, CLTA, CLTB, CLTC, CMSS1, CNOT1, COA1, COA3, COIL, COMT, COMTD1, COPA, COPB1, COPB2, COPE, COQ2, CORO1C, COX15, COX20, COX4I1, COX5A, COX5B, COX6C, COXFA4, CPEB4, CPM, CPS1, CPSF1, CPSF2, CPSF3, CPSF4, CPSF6, CPSF7, CPT1A, CSE1L, CSNK1G3, CSTF2, CSTF3, CTCF, CTR9, CTTN, CWC25, CYB5B, CYB5R3, CYBA, CYC1, DAB2, DAP3, DAXX, DBN1, DCAF12, DCAF13, DCAF7, DDB1, DDOST, DDRGK1, DDX1, DDX10, DDX17, DDX18, DDX20, DDX21, DDX23, DDX24, DDX27, DDX28, DDX31, DDX41, DDX42, DDX46, DDX47, DDX5, DDX50, DDX52, DDX54, DDX55, DDX56, DDX6, DERL1, DGCR8, DHCR24, DHCR7, DHDDS, DHODH, DHRS13, DHRS3, DHRS4, DHRS7B, DHX15, DHX30, DHX33, DHX8, DHX9, DIABLO, DIDO1, DIMT1, DIPK2A, DKC1, DLG5, DMAC2, DNAAF5, DNAJA1, DNAJA2, DNAJA3, DNAJC10, DNAJC11, DNAJC14, DNAJC15, DNAJC19, DNAJC25, DNAJC30, DNAJC9, DOCK7, DPM1, DPY19L1, DRG1, DROSHA, DSG2, DSP, DST, DUSP11, DYNC1H1, DYRK1A, E4F1, EBNA1BP2, EBP, ECHS1, ECT2, EED, EEF1B2, EEF1D, EEF1G, EEF2, EEIG2, EFHD2, EFTUD2, EGFR, EI24, EIF2B4, EIF3A, EIF3B, EIF3D, EIF3F, EIF3G, EIF3I, EIF3L, EIF4A1, EIF4A3, EIF4G1, EIF6, ELOA, ELOB, ELOC, ELOVL1, ELOVL5, EMD, EME1, ENDOD1, EPB41L5, EPHX1, EPPK1, EPRS1, ERAL1, ERCC6, ERG28, ERGIC1, ERH, ERLIN1, ERLIN2, ERMP1, ESCO2, ESYT1, EWSR1, EXD2, EXOG, EXTL2, FADS1, FADS3, FAF2, FAM120A, FAM120C, FAM162A, FAM20B, FAM3A, FAM3C, FAM53C, FAM76B, FANCD2, FANCI, FAR1, FASN, FASTKD4, FAU, FBL, FBXL6, FCF1, FGF2, FIP1L1, FIZ1, FKBP8, FLII, FLNA, FLNB, FLOT1, FLOT2, FLYWCH1, FMR1, FOCAD, FOXRED1, FTSJ3, FUBP1, FUBP3, FUS, FXR1, FXR2, G3BP1, G3BP2, GALNT1, GALNT2, GALNT6, GALNT7, GAPDH, GAR1, GART, GATA2, GATA6, GATAD2A, GATAD2B, GBF1, GCN1, GDF15, GDPD3, GEMIN4, GGCX, GHITM, GLCCI1, GLCE, GLE1, GLT8D1, GLT8D2, GLYR1, GNAI2, GNAI3, GNAS, GNB1, GNB2, GNB4, GNG12, GNL2, GNL3, GNL3L, GOLGB1, GOLIM4, GOLM1, GOLM2, GOLT1B, GOSR1, GPAT4, GPATCH4, GPATCH8, GPD2, GPRC5A, GPX1, GPX8, GSN, GTF2I, GTPBP2, GTPBP4, H1-0, H1-10, H1-2, H1-5, H3-7, H3C15, H4C1, HABP4, HACD1, HACD2, HACD3, HADHA, HADHB, HAX1, HDAC1, HDAC2, HEATR1, HEXIM1, HEXIM2, HIGD1A, HIGD2A, HLA-A, HMG20A, HMOX2, HNRNPA0, HNRNPA2B1, HNRNPA3, HNRNPAB, HNRNPC, HNRNPD, HNRNPDL, HNRNPF, HNRNPH1, HNRNPK, HNRNPL, HNRNPM, HNRNPR, HNRNPU, HNRNPUL1, HP1BP3, HPSE, HS2ST1, HSD17B10, HSD17B12, HSP90AA1, HSP90AB1, HSPA5, HSPA8, HSPA9, HSPB1, HSPD1, HTRA2, IARS1, ICAM1, ICMT, IER3IP1, IK, IKBIP, ILF2, ILF3, IMMT, IMP3, IMP4, INF2, INO80, INO80C, INTS6, IPO5, IPO8, IQGAP1, IQSEC1, ISG20L2, ITPR1, ITPR3, ITPRID2, JAGN1, JPH1, JUNB, JUP, KATNA1, KCTD10, KCTD13, KDELR1, KDELR2, KHDRBS1, KIAA1671, KIAA2013, KIF14, KIF18A, KIF18B, KIF22, KLF10, KLF13, KLF16, KLF3, KLF4, KNOP1, KPNA1, KPNA2, KPNA3, KPNB1, KRAS, KRR1, KRT18, KRT2, KTN1, LACTB, LAMA5, LAMB3, LAMTOR1, LARP1, LARP4, LARP7, LARS1, LAS1L, LBR, LCLAT1, LEMD2, LENG8, LETM1, LETMD1, LIMA1, LIMCH1, LMAN2, LMF2, LMNA, LMNB1, LMNB2, LMO7, LONP1, LPCAT1, LPCAT3, LPGAT1, LRCH1, LRPPRC, LRRC59, LRRFIP2, LSG1, LSM10, LSM12, LSM14A, LSM14B, LSM2, LSM3, LSM4, LSM5, LSM8, LUC7L, LUC7L2, LUC7L3, LUZP1, LYAR, MACROH2A1, MAGED2, MAGOHB, MAGT1, MAN1B1, MAN2A1, MAP7, MAP7D1, MARK1, MARK2, MARK3, MARVELD1, MATR3, MAZ, MBD2, MBD4, MBOAT7, MCAT, MCM3, MCM7, MCTP2, MCU, MED19, MEPCE, MEST, METTL17, MFAP1, MFN2, MGAT2, MGST1, MGST2, MGST3, MICU1, MICU2, MIEF1, MIOS, MISP, MKI67, MKKS, MLLT1, MOGS, MORF4L2, MPC2, MPDU1, MPG, MPHOSPH10, MPHOSPH8, MPRIP, MPV17, MPV17L, MPV17L2, MRM1, MRM3, MRPL15, MRPL16, MRPL17, MRPL22, MRPL23, MRPL24, MRPL3, MRPL4, MRPL40, MRPL41, MRPL46, MRPL47, MRPL48, MRPL50, MRPL55, MRPS10, MRPS23, MRPS27, MRPS28, MRPS34, MRPS35, MRPS7, MRPS9, MRTO4, MSN, MT-CO2, MTA2, MTA3, MTARC1, MTARC2, MTCH1, MTCH2, MTCL1, MTDH, MTFP1, MTFR1, MTOR, MTPAP, MTREX, MTX2, MUS81, MYBBP1A, MYH10, MYH14, MYH9, MYL12B, MYL6, MYL6B, MYO18A, MYO19, MYO1B, MYO1C, MYO1E, MYO5B, MYO5C, MYO6, NACA, NAP1L1, NAT10, NCAPD2, NCBP2AS2, NCOA5, NDC1, NDUFA11, NDUFA13, NDUFA5, NDUFA8, NDUFA9, NDUFAF6, NDUFB10, NDUFB3, NDUFB5, NDUFB6, NDUFS1, NDUFS2, NDUFS3, NDUFS7, NEXN, NFKBIL1, NFRKB, NFX1, NFXL1, NHP2, NHSL3, NIFK, NIPBL, NKRF, NOA1, NOC2L, NOC4L, NOL12, NOL6, NOL7, NOL9, NOM1, NONO, NOP10, NOP14, NOP16, NOP2, NOP53, NOP56, NOP58, NOP9, NPM1, NR4A3, NSA2, NSUN2, NSUN5, NT5DC2, NTHL1, NUAK2, NUCLEOLIN, NUDT21, NUFIP1, NUFIP2, NUMA1, NUP153, NUP205, NUP210, NUP35, NUP50, NUP62, NUP93, NUP98, NUS1, NUSAP1, NXF1, NXT1, NXT2, OCIAD1, ODF2, OGFOD3, OMA1, ORMDL1, OSBPL3, OTULINL, OXA1L, P4HB, PABPC4, PABPN1, PACSIN3, PAF1, PAK1IP1, PALM2AKAP2, PARL, PARP1, PATZ1, PBXIP1, PCBP1, PCBP2, PCGF2, PCID2, PDCD11, PDCD4, PDE3A, PDIA3, PDS5A, PEG10, PELO, PELP1, PES1, PEX1, PEX11B, PEX16, PEX3, PFKP, PGAM5, PGRMC2, PGS1, PHB1, PHB2, PHC2, PHC3, PHF10, PHF14, PHF3, PHF6, PHGDH, PHLDA1, PHLDB2, PICALM, PIGK, PIGO, PIGS, PIGT, PIK3C2A, PIMREG, PIP5K1A, PISD, PKM, PKP2, PKP3, PLCD3, PLD1, PLEC, PLEKHG3, PLGRKT, PLRG1, PLS1, PLS3, PNKD, PNN, PNPLA6, POGZ, POLDIP2, POLDIP3, POLR1D, POLR2A, POLR2B, POLRMT, POM121C, POMGNT2, PON2, POP1, PPHLN1, PPIA, PPIB, PPIG, PPIH, PPIL4, PPM1L, PPP1CA, PPP1CB, PPP1CC, PPP1R10, PPP1R12A, PPP1R18, PPP1R9A, PPP1R9B, PQBP1, PREB, PRKAR2A, PRKDC, PRMT1, PRMT3, PRP4K, PRPF19, PRPF3, PRPF31, PRPF38A, PRPF38B, PRPF4, PRPF40A, PRPF6, PRPF8, PRR3, PRRC2A, PRRC2C, PRSS23, PRSS56, PSIP1, PSMA4, PSMA5, PSMB1, PSMB3, PSMC3, PSMD3, PSPC1, PTDSS1, PTGES, PTPMT1, PTRH1, PTRH2, PUF60, PUM3, PWP1, PXMP2, QPCTL, QSOX2, RAB11FIP5, RAB13, RAB1B, RAB34, RAB5C, RABL3, RACK1, RAE1, RAI14, RALA, RAN, RANBP2, RANGAP1, RAP1A, RARS1, RAVER1, RBBP4, RBBP6, RBBP7, RBM14, RBM15, RBM15B, RBM17, RBM23, RBM25, RBM26, RBM27, RBM28, RBM3, RBM33, RBM39, RBM6, RBM8A, RBMX, RBMX2, RBMXL1, RCL1, RCN1, RCN2, RDH10, RECQL4, REEP3, REEP4, REEP5, REEP6, RER1, RFC1, RFC3, RFC5, RHBDD2, RHOF, RHOT2, RIF1, RING1, RIOX1, RMDN3, RMND1, RNF111, RNF169, RNF2, RNGTT, RNPS1, ROMO1, RP9, RPF2, RPL10, RPL10A, RPL11, RPL12, RPL13, RPL14, RPL15, RPL18, RPL18A, RPL19, RPL21, RPL22, RPL22L1, RPL23, RPL23A, RPL24, RPL27, RPL27A, RPL28, RPL29, RPL3, RPL30, RPL31, RPL32, RPL34, RPL35, RPL35A, RPL36, RPL37A, RPL38, RPL4, RPL5, RPL6, RPL7, RPL7A, RPL7L1, RPL8, RPL9, RPLP1, RPLP2, RPN1, RPN2, RPP30, RPRD2, RPS11, RPS12, RPS13, RPS14, RPS15, RPS15A, RPS16, RPS17, RPS18, RPS19, RPS19BP1, RPS2, RPS20, RPS21, RPS23, RPS24, RPS25, RPS27, RPS27L, RPS28, RPS29, RPS3, RPS3A, RPS4X, RPS5, RPS6, RPS7, RPS8, RPS9, RPSA, RPUSD4, RRBP1, RRP1, RRP12, RRP15, RRP1B, RRP36, RRP7A, RRP8, RRS1, RSBN1, RSBN1L, RSL1D1, RSRC2, RTCB, RTRAF, RUVBL1, RUVBL2, S100A10, SAFB, SAFB2, SAMD1, SAMM50, SAP18, SAP30BP, SART1, SCAF1, SCAF11, SCAMP3, SCARB1, SCCPDH, SCD, SCO1, SDCBP, SDHA, SDHB, SEC11A, SEC13, SEC16A, SEC22A, SEC22B, SEC61A1, SEC61B, SEC61G, SEC62, SEC63, SEH1L, SELENOS, SEMA3B, SEMG1, SENP1, SENP2, SERBP1, SETD1B, SF1, SF3A1, SF3A2, SF3A3, SF3B1, SF3B2, SF3B3, SF3B4, SF3B5, SF3B6, SFPQ, SFSWAP, SFT2D2, SFT2D3, SFXN1, SFXN3, SFXN4, SGPL1, SIGMAR1, SIRT7, SKIC8, SKP1, SLC16A1, SLC16A3, SLC1A3, SLC25A1, SLC25A11, SLC25A12, SLC25A13, SLC25A15, SLC25A17, SLC25A19, SLC25A22, SLC25A24, SLC25A3, SLC25A32, SLC25A35, SLC25A4, SLC25A40, SLC25A5, SLC25A6, SLC27A2, SLC27A4, SLC2A1, SLC30A1, SLC30A7, SLC30A9, SLC33A2, SLC35A2, SLC35B2, SLC35E1, SLC35F2, SLC35F6, SLC38A2, SLC39A10, SLC39A14, SLC39A6, SLC39A7, SLC3A2, SLC43A3, SLC5A6, SLC67A1, SLC7A5, SLTM, SLX9, SMARCA4, SMARCA5, SMARCB1, SMARCC1, SMARCC2, SMARCE1, SMIM20, SMPD4, SMU1, SNIP1, SNRNP200, SNRNP27, SNRNP40, SNRNP48, SNRNP70, SNRPA, SNRPA1, SNRPC, SNRPD1, SNRPD2, SNRPD3, SNRPE, SNRPF, SNU13, SNW1, SOAT1, SON, SP2, SPATS2, SPATS2L, SPCS1, SPCS3, SPECC1, SPOUT1, SPTAN1, SPTBN1, SPTBN2, SQSTM1, SRP14, SRP54, SRP68, SRP72, SRP9, SRPRA, SRPRB, SRRM1, SRRM2, SRSF10, SRSF11, SRSF2, SRSF3, SRSF5, SRSF7, SRSF8, SSR1, SSR3, SSR4, SSRP1, ST3GAL4, STEEP1, STOM, STOML2, STON2, STRBP, STT3A, SUB1, SUGP2, SUN1, SUN2, SUPT16H, SURF4, SVIL, SYMPK, SYNCRIP, SYNPO, TAF1, TAF10, TAF15, TAF2, TAF4, TAF5, TAF6, TAF8, TAF9, TAMM41, TAP1, TAP2, TASOR, TBL2, TCF20, TCOF1, TECR, TELO2, TENT4A, TENT4B, TEX10, TFAM, TFAP2A, TFB1M, TFB2M, TFG, TFIP11, TFRC, THAP11, THEM6, THOC2, THRAP3, TIMM10, TIMM10B, TIMM17A, TIMM17B, TIMM21, TIMM29, TIMM44, TIMM50, TIMM9, TIMMDC1, TLCD1, TM9SF3, TM9SF4, TMA16, TMCO1, TMED10, TMED9, TMEM106B, TMEM109, TMEM115, TMEM126A, TMEM126B, TMEM14C, TMEM165, TMEM167A, TMEM177, TMEM201, TMEM214, TMEM223, TMEM256, TMEM33, TMEM41A, TMEM41B, TMEM43, TMEM97, TMOD1, TMOD3, TMPO, TMT1A, TMTC3, TNFAIP1, TNPO1, TOE1, TOMM20, TOMM22, TOMM70, TOP1, TOP2A, TOP2B, TOX4, TPM1, TPM4, TPR, TRA2A, TRA2B, TRAM1, TRIM27, TRIM28, TRIP12, TRIQK, TRMT10C, TRMT112, TRMT1L, TRMT2A, TSLIG3A, TSLIG3B, TSPO, TSR1, TTI1, TUBA1A, TUBA1B, TUBA1C, TUBA4A, TUBB, TUBB4B, TUBB6, TUBB8, TUFM, TWNK, TXN, TXNL4A, TYK2, U2AF1, U2AF2, U2SURP, UBAP2, UBAP2L, UBE2G2, UBTF, UCHL5, UFL1, UGT8, UNC50, UNC93B1, UPF1, UQCC5, UQCC6, UQCR10, UQCRH, UQCRQ, USP30, USP36, USP39, USP7, UST, UTP11, UTP14A, UTP15, UTP18, UTP20, UTP23, UTP3, UXS1, VANGL1, VAPA, VAPB, VARS1, VCP, VDAC1, VDAC2, VDAC3, VEZF1, VGLL3, VIM, VIRMA, VKORC1L1, VPS72, VTN, VWA8, WAC, WBP11, WDR12, WDR24, WDR3, WDR33, WDR46, WDR5, WDR59, WDR6, WDR82, XIAP, XPO1, XPO5, XPO7, XRN2, XXYLT1, YBX1, YBX3, YES1, YIF1A, YIF1B, YIPF3, YIPF4, YIPF5, YIPF6, YLPM1, YME1L1, YTHDC1, YWHAE, YWHAQ, YWHAZ, YY1, ZBTB7A, ZBTB9, ZC3H15, ZC3H4, ZC3HAV1, ZCCHC17, ZCCHC8, ZFC3H1, ZFPL1, ZFR, ZGPAT, ZIC2, ZKSCAN4, ZMPSTE24, ZNF146, ZNF148, ZNF239, ZNF24, ZNF276, ZNF277, ZNF281, ZNF316, ZNF326, ZNF408, ZNF444, ZNF48, ZNF512B, ZNF593, ZNF622, ZNF629, ZNF638, ZNF646, ZNF652, ZNF668, ZNF687, ZNF740, ZNF768, ZNF787, ZNF8, ZSCAN29, ZW10
